Paper: PMC12132547
Source: Rummagene, which extracts columns of genes from supplementary tables. Genes are given as human symbols even where the study used another organism, and not in the table's order.

Column: NIHPP2025.05.16.654315V1-supplement-1.pdf-1-SKOR2
Genes (5): BARHL1, GAPDH, GBX2, KIRREL2, PAX2

Column: NIHPP2025.05.16.654315V1-supplement-1.pdf-2-Unnamed_6
Genes (6): BARHL1, GAPDH, GBX2, KIRREL2, PAX2, SKOR2
